Paper: PMC12475489
Source: Rummagene, which extracts columns of genes from supplementary tables. Genes are given as human symbols even where the study used another organism, and not in the table's order.

Column: 41598_2025_17539_MOESM6_ESM.xls-Supplementary_Table_2-Unnamed_1
Genes (579): CSNK2A3, GADL1, PTPRU, FAT4, PNMA5, KCTD18, CCDC17, KRTAP19-7, CBL, GPATCH4, NOL8, FCRL1, RBM33, ANKS1A, KMT2C, FAM47C, POLR1A, TBX5, AQP7, SLC66A1, EEPD1, PGR, CD248, TFRC, ZNF512B, BRD8, PARD3B, TYRP1, ADAM30, PTBP1, POGLUT3, SH3BP5L, FRMD7, IKZF1, POLQ, DLEC1, CXCR1, OR2T12, NCOR2, CIT, JMJD7-PLA2G4B, LHFPL1, XKR5, OR51D1, MED16, FBN2, JPH2, OLFML1, MMP8, MUC4, PCBP2, NKD2, TBCD, ANK1, SGCZ, XIRP2, CNTN4, NKX3-2, RAB7A, ATP2C2, NABP2, HNRNPLL, CPA2, FLG, HCFC2, PER3, OBSCN, EHBP1L1, EYS, DYRK1A, AMY1C, HELQ, LACTBL1, AR, LGI4, LRRC8B, MTERF2, ACOXL, DCAF8L1, CSMD3, VAT1L, PLCB2, CALD1, TENM3, ODAD2, RNPS1, SLC32A1, IGFN1, CYP3A7-CYP3A51P, BRAF, GPX3, LEFTY1, SETD2, COL25A1, SACS, AAAS, ADGRB1, FMC1-LUC7L2, SV2B, NAP1L1, IQSEC3, IL7R, DNAH17, INTS3, PRPF19, SPICE1, DPP9, MUC5B, PDE4D, LAMA1, ICAM2, SELL, ABCA4, CD1E, PTPRG, OR10G7, EGFR, DTX2, TRPS1, TIAM2, HOXA10, PIWIL1, FBXL22, GOLGA6A, NKX6-3, POLN, FAM227B, PDE8B, SLC14A1, ACTL7A, DOCK5, DDX19A, CDC25C, EIF3A, LOC400499, NLRP14, ZFPM2, CCNB3, HDAC9, ABHD16B, TP53, CAPN8, PHF14, MRPL21, OSBPL1A, CLEC17A, BARHL2, ITSN1, ALPP, GSX1, RBPJL, OR11H6, TSPAN8, OR2AG1, MYO5B, PRG4, TDRKH, CDT1, EBF1, VSTM2B, FAM20A, LOC100129098, DENND2A, NR5A2, MAGEC1, AGRN, APC2, DOCK1, SLC5A1, MICAL3, OR2F2, CC2D2A, LIPJ, BLTP1, PCP2, TPTE2, SIPA1L3, SLC2A14, MED13L, POTEG, LOC102724971, ROCK2, CAPN12, TTC21A, PEX7, KRT27, MYLK, PKLR, F3, DLGAP1, MCF2, MGAT3, CCBE1, MYCT1, FCER1A, KATNIP, DAGLA, GPD1L, ADGRF5, AFF2, PLXNB1, MIPOL1, L3MBTL1, ROR2, MYO3B, FOXA2, SPTA1, TTN, EPHB1, MUC12, EFHB, SLCO1B3, MASP2, GALNT12, CASP8, CRELD2, PEX16, ZNF484, RHPN2, CLEC4C, STK26, L1CAM, KMT2A, RHOXF2, ZNF816, OR2L5, ANKRD6, PC, ATP7B, ZNF554, AP3S1, IL20RA, PROCR, TBX6, MED1, DNAI7, SLC25A39, PODXL, LYZL4, TGM3, SNX29, ZNF837, EPB41L3, PHLDB3, MYH4, DBX1, SPMAP2, PKHD1, DTX3, RNF212, MYH2, SLC39A5, VASP, CLPB, HOOK2, KRT3, KSR2, OR4M1, DNAH9, HPSE2, MAGEA6, SLC22A2, PAX7, ZIC4, SLC12A7, DMRT2, PDGFRA, CDC27, DCDC2, MYH15, ATP1A2, BCLAF1, MYH7, TUSC3, ZSCAN1, PPIB, DDC, PLK2, ADGRL2, APCDD1L, PSMD2, TULP2, BIRC3, CD209, AKAP6, TIAM1, RAP1A, MCM3AP, LAMB2, VRTN, ACOT12, L3MBTL3, PITPNM2, LGALS9C, ADAMTS7, COP1, ARSD, DENND5B, RSPO1, OR10H3, OR2T10, MMP3, ESYT1, GALNT5, MBD1, SLIT2, SCN1A, ADRB3, CYP2A6, DDX23, MOBP, SYNE2, CHRNA2, MUC16, PAPPA2, F13A1, TTC34, EMX1, CTU2, GCNT4, POP1, COPRS, VIP, C1QC, MID1, ANO8, TNFRSF10C, BNIP5, CFHR3, NEUROD4, FCGBP, PTPN11, CPNE9, ACOD1, UGT2A1, RPTN, SYNC, AZGP1, OSBPL6, POTEC, ENAM, CLEC14A, TMEM132D, SERPINA6, WEE1, DCC, PCDHB7, ZYG11A, PRPF40A, MET, CCDC157, MYEOV, PAPOLA, ARSJ, CLEC5A, PLCH1, REG3A, NUP107, MPP7, OR4K17, C8A, PTPN18, ARSB, ARHGAP21, CARMIL1, DNAI3, KDR, KRTAP4-7, NWD1, LCE2C, DYTN, NEK11, FASN, SERPINA1, ATP23, CACNA1C, CYB561, TRIM66, CDYL, AKT1, OR10A6, FCAR, AMER1, ZFHX2, MYH14, SOX3, ATP1A3, TCHH, KIF1C, CEP76, RIF1, FFAR1, AGAP5, THSD7B, PGRMC1, TCF7L1, NBPF3, OLA1, RASSF9, BTN3A3, CELSR2, SIRPB1, SLC67A1, PGM2, CENPC, SLC7A10, UTP20, ARHGEF5, PTGS1, OASL, RNF217, NBPF14, PTPRF, INPP5B, PSG4, HR, TLL2, CUL3, PPP1R17, LMTK1, RYR1, ACTR3C, CEP20, GNAT2, FYN, PAMR1, WDR54, TDRD7, ADRB2, EXTL3, MMS22L, TSEN54, EPHA7, PRSS22, PLA2G2F, SHOC1, IRX2, KRT72, NAB2, ANKRD30B, NOTCH4, KLK6, CYB5R3, STPG3, OLFM2, DLG3, FRMD4B, COL5A3, WAS, ADAMTS2, ESRP2, SPEF2, ACTBL2, SPRR3, PCDHA2, FPR2, PIK3CA, CFAP57, NRK, MAMLD1, LILRB2, ZNF567, SH3D19, PITPNM1, LRP4, ITGA11, GPR101, TSHZ3, PLEKHG4B, VPS13C, RPL5, DNHD1, PCNT, SPTY2D1, TTC23L, OR51G1, AAMP, CRACD, ZGPAT, TIAL1, QPCT, POU2F1, MROH5, KMT2B, TNC, APC, PKP3, OR4M2, KRT10, FARP1, SLC17A9, GOLGA8K, CAPN13, GTPBP6, SYCP1, AANAT, PPP1R3F, CSF2RA, ABCC3, PGAM4, CYP4A22, MEGF9, CFTR, ABCA13, CYP4F11, NPAT, SDK1, TENT5B, ACOT8, ACHE, DGKK, RPRD2, ZC3H7B, ARHGAP5, CCDC158, SHANK1, REL, TYW1B, CACNA2D2, POLRMT, ADGRG5, PZP, BEND2, SYNE1, PIP4K2B, DMRTB1, ALDH3B1, HELZ2, XKR6, ATF5, OR8H2, STRBP, CTSL, STAT5B, SGSM1, NAV3, FLG2, C1R, HSPA1L, VPS4B, EPHA3, POF1B, PKD1, MTR, FSHR, TRIM49C, GALNT17, SLC15A2, NAPA, PPP1R3A, DNAJC5B, ATP10A, CFH, TNS4, OPHN1, PTEN, HSPG2, DDB2, ZNF536, MATN4, MYO1H, MEIS1, AJAP1, SIGLEC15, STK11IP, UGT2B11, SUGT1, PCDHB12, PIEZO2, ZBTB44, SBK2, BMP2K, OR2C3, SPEG, NBPF1, SLFN5, PCDHB5, MAST3, TASP1

Column: 41598_2025_17539_MOESM6_ESM.xls-Supplementary_Table_2-Unnamed_2
Genes (538): ANK1, CAPN13, MYEOV, PTPRG, LYZL4, VAT1L, DOCK5, CACNA2D2, TP53, MYLK, DAGLA, NAP1L1, RPTN, KRT27, CDYL, OR10H3, AANAT, MYH14, PTPRU, SLC22A2, BNIP5, DNAH17, PIWIL1, DCC, TTN, RBPJL, APC2, SEPTIN4, GOLGA6A, BCLAF1, F13A1, AR, MET, SDK1, ACTL7A, MYCT1, ZFPM2, FBN2, SLC67A1, TRIM66, PTPRF, DDX19A, VPS4B, EPB41L3, ABCC3, UGT2B11, CYP4A22, NEK11, ZNF567, SPEF2, MUC5B, MYO1H, NUP107, JMJD7-PLA2G4B, ADAM30, NAV3, ZGPAT, UTP20, COPRS, ADRB3, KMT2C, MEGF9, SLCO1B3, TSEN54, RNPS1, ARSD, KRTAP4-7, EMX1, TNC, NOL8, PSG4, RIF1, OLA1, POF1B, AAAS, PCNT, PAMR1, OASL, ATP2C2, CTU2, BMP2K, ABHD16B, CNTN4, TDRD7, CLEC14A, OR4K17, RAB7A, BRAF, OSBPL1A, KCTD18, SLC15A2, PLCB2, KSR2, HOOK2, SPTY2D1, NAB2, FLG2, MPP7, PPP1R3A, VPS13C, KRT3, LAMB2, MMP8, DNAI3, PC, ADGRG5, KIF1C, ATP7B, ABCA13, CD1E, NABP2, COL25A1, MIPOL1, TFRC, OR8H2, SLC2A14, SBK2, WEE1, BIRC3, ACOD1, RNF217, TRIM49C, PLEKHG4B, CACNA1C, PIK3CA, CRACD, COP1, POGLUT3, ESYT1, EEPD1, HELZ2, CSNK2A3, SLC14A1, BRD8, SIPA1L3, TULP2, CSMD3, EPHA3, CCDC158, SUGT1, DDB2, DLGAP1, IGFN1, GPATCH4, PRG4, C1QC, HSPG2, GSX1, NLRP14, TCHH, ACOXL, MASP2, EIF3A, CHRNA2, FSHR, KRT72, DCDC2, PCP2, ODAD2, SOX3, SERPINA1, ACTR3C, MYH7, PZP, SGCZ, CCBE1, ACOT8, SPICE1, LAMA1, BEND2, TIAL1, MRPL21, ACHE, SIRPB1, ARSJ, CFTR, OLFML1, IRX2, CLEC4C, CYP4F11, ITSN1, EBF1, FYN, TTC34, TYRP1, CBL, STPG3, CPA2, CXCR1, DYRK1A, BTN3A3, SLC17A9, CYB561, OR2F2, MICAL3, PGM2, OR11H6, ATP1A2, POTEC, RYR1, CC2D2A, FCRL1, AGAP5, VSTM2B, TBX5, MUC12, EPHA7, POLRMT, SYNC, TCF7L1, FAM20A, JPH2, CCDC157, PARD3B, ANO8, SH3BP5L, PKP3, ZIC4, ATF5, TENT5B, OR4M1, APC, PTGS1, KATNIP, SLC7A10, SLC5A1, DBX1, ANKS1A, PGR, ARHGAP21, CTSL, SPMAP2, SCN1A, IL7R, SERPINA6, SIGLEC15, AMER1, KMT2B, REL, PPP1R17, IKZF1, SLC66A1, PDGFRA, EGFR, ESRP2, RASSF9, CRELD2, LGI4, ZNF816, MYH4, MAST3, NAPA, RBM33, MYH2, KRTAP19-7, MCF2, PGRMC1, LRP4, F3, CALD1, AZGP1, SLC32A1, PKD1, EXTL3, TMEM132D, OLFM2, COL5A3, XKR6, TNFRSF10C, PODXL, CIT, ROR2, VIP, ZNF837, SH3D19, CAPN12, TSHZ3, XIRP2, C8A, NBPF3, HR, SETD2, TNS4, CD209, CCDC17, ADGRB1, FAM227B, OR4M2B, PLK2, AGRN, FLG, POP1, MEIS1, GALNT17, RPL5, CYP2A6, POLR1A, TTC23L, MED1, SHOC1, GPX3, DLG3, MBD1, POLQ, MYO3B, TPTE2, MOBP, TIAM2, SLFN5, DNAI7, SHANK1, SACS, PRPF40A, SPEG, SYCP1, GPR101, DPP9, MMS22L, VASP, LEFTY1, GALNT5, PTPN18, NWD1, PDE4D, ADGRL2, FOXA2, PAPOLA, INPP5B, STK26, AJAP1, CLEC17A, ADRB2, OR2T10, FARP1, MYO5B, DCAF8L1, MYH15, TENM3, TRPS1, ABCA4, AAMP, FAT4, BLTP1, GTPBP6, SLIT2, SLC39A5, AQP7, KDR, PDE8B, CARMIL1, EFHB, AKT1, RNF212, PER3, PEX7, CYB5R3, DNAH9, AP3S1, HPSE2, HNRNPLL, ZBTB44, DNHD1, ZNF512B, VRTN, STRBP, CLPB, PIEZO2, CFAP57, DMRT2, L3MBTL3, PHF14, CENPC, TGM3, FFAR1, CFH, OSBPL6, ATP10A, CEP76, SLC25A39, SV2B, OR2L5, CFHR3, MUC4, TDRKH, THSD7B, TBCD, LRRC8B, CD248, DDC, NKX6-3, DYTN, NCOR2, PAPPA2, ANKRD6, EYS, FPR2, MCM3AP, PRSS22, PITPNM2, ACOT12, SNX29, HOXA10, PAX7, FASN, NKX3-2, OPHN1, CDC27, POLN, OR2C3, PEX16, LIPJ, PLXNB1, FRMD4B, TASP1, HCFC2, MUC16, LUC7L2, ENAM, MID1, POU2F1, OBSCN, LCE2C, SGSM1, MROH5, ZSCAN1, SYNE1, ADAMTS7, HELQ, DTX2, STK11IP, AMY1C, DDX23, DLEC1, OR51D1, ZC3H7B, ZFHX2, KLK6, MED16, MATN4, MAGEC1, ARHGAP5, RSPO1, CSF2RA, POTEM, GOLGA8K, PKHD1, CUL3, L3MBTL1, MED13L, IL20RA, SLC12A7, ACTBL2, EPHB1, PPIB, PLA2G2F, FCER1A, OR10G7, PCBP2, WDR54, PHLDB3, LACTBL1, ZNF554, CASP8, OR2T12, SYNE2, NPAT, EHBP1L1, ICAM2, STAT5B, MTR, PROCR, RAP1A, ZNF536, APCDD1L, BARHL2, PITPNM1, NBPF1, TTC21A, NR5A2, SELL, SPTA1, LMTK1, FBXL22, PLCH1, NEUROD4, CEP20, CDT1, DTX3, DMRTB1, PTEN, PTPN11, ADAMTS2, FRMD7, TBX6, ZNF484, DOCK1, NKD2, TSPAN8, DENND2A, SPRR3, MTERF2, REG3A, ALDH3B1, TUSC3, LHFPL1, PRPF19, CAPN8, C1R, QPCT, LGALS9C, CELSR2, ALPP, ZYG11A, GPD1L, HDAC9, GALNT12, MGAT3, CDC25C, ROCK2, ITGA11, ANKRD30B, GCNT4, ARHGEF5, RHPN2, AKAP6, TIAM1, KRT10, CPNE9, ARSB, DENND5B, GNAT2, PSMD2, DNAJC5B, NRK, GADL1, ADGRF5, TLL2, PTBP1
